Gene lists read by software from the paper's tables and supplementary files (Rummagene). Names were converted to human gene symbols, whatever the organism studied; row order is not kept.

Genes (7): ATP8B4, GRM5, HERC2, IRF4, MC1R, OCA2, SLC45A2
Column: cbe-23-ar32-s002.pdf-1-Gene

Paper: PMC11440743
